Paper: PMC3013072
Gene lists read by software from the paper's tables and supplementary files (Rummagene). Names were converted to human gene symbols, whatever the organism studied; row order is not kept.

Column: mv-v16-2931.nxml--Unnamed_0
Caption: the higher the cytokine concentration. The correlation coefficients and p values are summarized in **Table 3**  Correlations between concentration of tear cytokines and duration of diabetesIL-2IL-4IL-7EOTAXINIFN-γ
Genes (14): CCL2 CCL5 CXCL10 IL10 IL13 IL15 IL1RN IL2 IL4 IL5 IL6 IL7 IL9 VEGFA
